Gene lists read by software from the paper's tables and supplementary files (Rummagene). Names were converted to human gene symbols, whatever the organism studied; row order is not kept.

Genes (13): CD83, CXCL2, CXCL3, CXCL8, IFI6, IL1A, IL1B, LGALS9, MX1, NFKBIA, NFKBIZ, RIGI, RND1
Column: 13567_2024_Article_1269.nxml-Table_3-Gene

Genes (14): CCL20, CCL4, CCL5, CXCL8, GBP2, IFIT2, IFIT3, IFNL3, IL1B, MX2, SAA2, SLC6A12, TNF, TNFRSF9
Column: 13567_2024_Article_1269.nxml-Table_3-Gene_1

Genes (201): AAK1, ACLY, ADAMTS12, ADAT1, AFF4, AHNAK, AKAP9, ANKRD44, AP3B1, APC, AQR, ARID2, ASCC3, ASH1L, ASXL2, ATAD2, ATF3, ATF7IP, ATM, ATXN2, BAZ1A, BCL6, BDP1, BHLHE40, BID, BIRC6, BRWD1, BTAF1, BTRC, CENPE, CENPF, CEP170, CEP192, CEP350, CHD8, CHD9, CIRBP, CKAP5, COL12A1, COMMD9, CREB1, CREB3L2, CRYBG3, CSRNP1, DDIT4L, DGKA, DNPEP, DOCK4, DOP1A, DPCD, DSG2, DUSP6, EGR1, EMSY, F8, FAU, FLNB, FNDC3B, FRYL, GATA3, GEMIN5, GFPT1, GIGYF2, GOLGB1, GTF2I, H2AC21, H2AC25, H2AZ1, H4C4, HEATR3, HECTD1, HERC2, HIVEP1, HMG20A, HSPA8, HUWE1, IKZF2, IQGAP1, IRF2, ITCH, ITGA2, ITPR1, ITPR2, IWS1, JRKL, KHDC4, KIF20B, KIF21A, KMT2A, KTN1, L3MBTL3, LAMA3, LAMB1, LAMC1, LMBRD2, LYST, MACF1, MALT1, MARS2, MDN1, METTL3, MGA, MGAT5, MIA3, MORC2, MPHOSPH8, MRPL27, MTG1, MYCBP2, MYH9, NCOA6, NDUFS7, NEMF, NIN, NIPBL, NKTR, NLK, NR1D2, NR2C2AP, NTMT1, NUMB, OFD1, OSBPL3, PARP4, PATJ, PEAK1, PHF13, PHF20L1, PHIP, PHLPP2, PLEKHG2, PNISR, POLK, POLR2L, PPP1R12A, PPP1R15A, PPP1R21, PPP6R3, PRPF38B, PRRC2C, PSMB5, PSMG3, PUM2, RAB32, RAD54B, RANBP2, RBM26, RBM5, RBM6, REL, RIOK1, RNF114, RPL13A, RPS2, RPS21, RPS3, RSBN1, RSF1, SAP130, SEC31A, SERTAD1, SHPRH, SMCHD1, SMG1, SPG11, SPRING1, SREK1, SRM, SRRM2, SRSF5, SRSF6, STOML2, SYNE2, TADA1, TFCP2, TLN1, TMEM183A, TNKS2, TP53BP1, TRAPPC11, TRIP11, UBE4B, UBN2, UBR1, UBR2, UGGT1, UTP20, VIRMA, VPS13C, VPS13D, WDFY3, YRDC, ZBTB40, ZBTB48, ZC3H11A, ZFC3H1, ZFR, ZNF512, ZNF638, ZNF7, ZRANB3
Column: 13567_2024_1269_MOESM1_ESM.xlsx-0h_vs_3h_DEGs-external_gene_name

Genes (227): AADAT, ACAT2, ACLY, ACSS2, ADM2, AGFG2, AGK, ALDH1A3, ANKRD10, ASPM, ATOSB, ATRIP, AXL, BACH1, BCAS4, BCOR, BHLHE40, BORCS6, BRIX1, BTBD6, BTG2, BYSL, CAPN14, CCL20, CCNA2, CCNB3, CDC23, CDC42EP5, CDCA2, CDKN1A, CITED4, CLCN6, CLSPN, CRIP1, CRNN, CSTF3, CXCL2, CXCL3, CXCL5, CYP1A1, DDIT4, DDX17, DDX21, DDX5, DEDD2, DHCR24, DHPS, DNTTIP2, DSG2, DUSP6, EFNA1, EGR1, EIF4G1, ELF3, ELP3, ERG28, ETV2, EVI2A, EXOG, F3, FABP3, FADS1, FAM110A, FBXO32, FBXO8, FDFT1, FDPS, FGFBP1, FKTN, FTSJ3, GADD45A, GADD45B, GATA3, GDF15, GEMIN5, GINS3, GNL2, GNL3, GNL3L, GPATCH4, GRB7, GTPBP4, HAGHL, HBEGF, HDAC1, HEATR3, HECA, HECTD3, HEXIM1, HINT3, HMGCS1, HNRNPDL, HPS6, HS1BP3, HSD17B7, HSP90B1, HTR1B, HYOU1, ILF3, IMPA2, INPP1, INSIG1, IRF1, ITGA2, KIF18B, KIF20A, KIF23, KIF2C, KIF4A, KLHDC3, KLHL5, LRRC28, LSS, LZTS1, MARCHF9, MCM3, MFAP1, MKNK2, MMAB, MSMO1, MVD, MYBBP1A, MYH9, NAP1L5, NOLC1, NOP2, NOP58, NPAS2, NRARP, NSDHL, PAK6, PCK2, PCOLCE, PGPEP1, PIERCE1, PIK3R2, PLEKHF1, PLEKHG6, PLK1, PNPT1, PNRC1, POLD3, POLR1A, POLR1G, POLR3B, PPM1M, PPP1R35, PRMT5, PSAT1, PSPH, PTPN6, PUM3, QPRT, RAB25, RABAC1, RBM14, RBMS1, RBMX, RBX1, RDH11, RHEBL1, RIPK4, ROM1, ROMO1, RPL35, RPL39, RPS11, RPS21, RRM2, RRP1B, RRP8, RTCB, S100A4, SAT1, SCN1B, SCNN1A, SELENOM, SESN3, SF1, SFPQ, SIMC1, SLC16A6, SLC25A1, SLC29A1, SLC31A2, SLC34A2, SLC6A9, SLC7A11, SMARCE1, SPAG5, SPICE1, SRSF5, SRSF6, STT3A, TACC3, TEX10, THG1L, TM4SF5, TM7SF2, TMEM106A, TMEM209, TNFSF18, TPM1, TRMT6, TSPAN2, TSR1, TTF2, TXNRD1, UHRF1, URB2, USP13, UTP15, VCL, VSIR, VSNL1, WDR3, WDR43, WDR82, WRN, XPO5, XPO6, XRCC6, YPEL3, ZC3H10, ZNF358, ZNF623, ZSWIM3
Column: 13567_2024_1269_MOESM1_ESM.xlsx-0h_vs_24h_DEGs-external_gene_name

Genes (137): ADAMTS3, ANKRD12, ARL5B, ARRDC2, ARRDC3, ARRDC4, ATF3, BAZ1A, BCL10, BCL2A1, BCL3, BDP1, BHLHE41, BIRC2, BIRC3, BMP2, CCL20, CCL4, CCL5, CD83, CDC42EP2, CDK17, CEBPD, CEP350, CFB, CLCF1, CREB1, CSF2, CSRNP1, CX3CL1, CXCL2, CXCL3, CXCL5, CXCL8, DNAJB1, EDN1, ELF3, F2RL1, FAS, FOXA1, GPAT3, GPRIN3, GRAMD2B, GTF2B, HBEGF, HEY1, HIVEP2, HS3ST1, ICAM1, ICOSLG, IER3, IFIH1, IFIT1, IFIT2, IFNAR2, IFNL3, IL19, IL1A, IL1B, IL36RN, IL6, IL6ST, IPMK, IRAK2, IRF1, ITSN2, JAK2, KRT1, LIF, LRATD2, LRP12, MAP3K1, MAP3K8, MARCKSL1, NAB1, NFKB1, NFKBIA, NFKBIE, NFKBIZ, NOS2, NPPC, NR4A1, NRIP1, OLR1, OSBPL3, PDE4B, PGLYRP2, PHLDA1, PLAU, PLAUR, PLEKHS1, PMAIP1, PNRC1, PPP1R15A, PPTC7, PTGER2, RAB25, RASA2, RBM43, RC3H1, RCAN1, REL, RELB, RGS2, RHOV, RIPK2, RND1, RNF169, RNF19A, RNF19B, RNF39, RSAD2, SDC4, SEMA4B, SERTAD1, SGK1, SGMS2, SH2D4A, SIK1, SLC6A12, SLCO4A1, TCIM, TMF1, TNF, TNFAIP2, TNFAIP3, TNFSF15, TNIP1, TOB1, TRAF1, TRIP10, TRIP11, YBEY, ZC3H12A, ZC3H12C, ZFP3, ZNF217
Column: 13567_2024_1269_MOESM2_ESM.xlsx-DE_genes_3h-external_gene_name

Genes (369): ABHD1, ABHD4, ACSL5, ACSL6, ADAMTS3, ADAMTS4, ADAP2, ADAR, ADCY4, ADORA2A, AIDA, ALDH1A3, ALOX15B, ANKH, APOBEC1, AREG, ARHGEF28, ARL5B, ARRB1, ARRDC2, ARRDC4, ASGR2, ASIC3, ATP12A, ATP6V1C2, ATP6V1E1, ATP8B4, AURKB, B2M, B3GNT3, BACE2, BAG4, BATF2, BCAR1, BCL2A1, BCL2L12, BHLHE41, BIRC3, BMP2, C2, C3, CALCOCO2, CASK, CASP4, CASP7, CASP8, CCL2, CCL20, CCL28, CCL4, CCL5, CD40, CD74, CDA, CDC42EP2, CDKN1A, CEBPD, CFB, CFLAR, CGAS, CHI3L2, CHMP5, CHST1, CHST15, CIBAR1, CKMT1A, CLDN1, CLEC7A, CLIC4, CMPK2, CMTR1, CMTR2, CNP, CPNE5, CPOX, CRNN, CSF2, CX3CL1, CXCL16, CXCL2, CXCL3, CXCL5, CXCL8, CYP26A1, CYRIA, DAB1, DAPP1, DDX24, DEFB1, DESI1, DHX58, DMXL2, DNAJB1, DRAM1, DTX3L, ECE1, EDNRB, EFHD2, EIF2AK2, EML6, EPSTI1, ERAP1, ERO1A, ERO1B, ESM1, F2RL1, FAM3B, FBXO32, FGD3, FLVCR2, FOXS1, FTH1, GABARAPL1, GALNT7, GBP2, GBP4, GCA, GGA2, GOLGA7, GPD1L, GPRIN2, GPRIN3, GRAMD2B, GRINA, GSAP, GTF2B, HBEGF, HEPACAM, HERC5, HERC6, HES4, HEY1, HHIPL2, HMOX2, HS3ST1, HSD11B1, IBSP, ICAM1, ICOSLG, IDO1, IER3, IFI27, IFI35, IFI44, IFI44L, IFI6, IFIH1, IFIT1, IFIT2, IFIT3, IFIT5, IFITM1, IFITM3, IFNAR2, IKBKE, IL15RA, IL18BP, IL19, IL1A, IL1B, IL1RN, IL36A, IL36G, IL36RN, IL6, IPMK, IRAK2, IRF1, IRF7, IRF9, ISG15, ISG20, ISL1, KCTD11, KCTD20, KLHL38, KLK10, LCP1, LGALS3BP, LGALS9, LIF, LITAF, LPO, LRP12, LRRC8A, LRRN1, LTB, LTF, LY6E, MAFF, MAK, MANSC1, MARCKSL1, MBNL2, MEGF6, MFSD11, MGAT5, MINDY2, MMP1, MMP13, MMP3, MMP7, MUC1, MUC13, MX1, MX2, NAB1, NCAPH, NECTIN2, NFE2L3, NFKB1, NFKB2, NFKBIA, NFKBIE, NFKBIZ, NIBAN3, NMI, NOS2, NPPC, NRIP1, NUPR1, OAS2, OLR1, OPTN, PARM1, PARP10, PARP12, PARP14, PARP9, PDPN, PFKFB4, PGGHG, PGLYRP2, PIGR, PIK3R5, PIP5K1B, PLAU, PLAUR, PLEKHA4, PLEKHS1, PLSCR2, PMAIP1, PML, PNPT1, PPP1R3C, PPP2CA, PRDM1, PRODH, PROKR2, PSMB10, PSMB8, PSMB9, PSME1, PSME2, PSMF1, PTGER2, PTGES, PTGS2, RANBP10, RASSF1, RBM43, RELB, RHOV, RIGI, RIPK2, RIPK3, RNASEL, RND1, RNF114, RNF125, RNF19B, RNF41, RSAD2, RTP4, RXFP3, S100A8, S100A9, SAA2, SAMD9, SAT1, SCNN1D, SDC4, SDCBP, SEMA4B, SESN3, SGK1, SH2D4A, SH3RF2, SHFL, SHROOM4, SIDT2, SIRPA, SLC25A15, SLC25A28, SLC25A30, SLC28A3, SLC2A6, SLC37A1, SLC5A1, SLC5A8, SLC6A12, SLC6A14, SLPI, SMAP2, SOD2, SP110, SP140L, SQOR, SQSTM1, STAP2, STAT1, STAT2, STEAP4, STK38, STMN4, STOM, TAP1, TAPBP, TAPBPL, TCIM, TCN1, TDRD7, TIFA, TMEM106A, TMEM140, TMEM176A, TMEM176B, TMPRSS2, TMPRSS6, TNF, TNFAIP2, TNFAIP3, TNFRSF9, TNFSF10, TNFSF13B, TNFSF18, TNIP1, TOR3A, TRAF1, TRANK1, TREX1, TRIM2, TRIM21, TRIM25, TRIM34, TRIM38, TRIM8, TRIP10, TRPV6, TUBA1C, UBA7, UBASH3A, UBE2L6, UNC5B, USP18, USP20, USP54, VCPIP1, VIPR2, VNN1, WARS1, XAF1, XDH, XRN2, ZBP1, ZBTB12, ZC3H12A, ZC3H12C, ZCCHC2
Column: 13567_2024_1269_MOESM2_ESM.xlsx-DE_genes_24h-external_gene_name

Genes (72): ADAMTS3, ARL5B, ARRDC3, BAZ1A, BCL10, BCL3, BDP1, CCL5, CDC42EP2, CDK17, CEP350, CLCF1, CREB1, CSRNP1, CXCL8, DNAJB1, ELF3, F2RL1, GPAT3, GPRIN3, GRAMD2B, GTF2B, HBEGF, HEY1, HIVEP2, HS3ST1, IFIH1, IFIT1, IFIT2, IFNL3, IL19, IL36RN, IL6ST, IRAK2, JAK2, KRT1, LRATD2, LRP12, MAP3K1, NAB1, NPPC, NRIP1, OSBPL3, PGLYRP2, PHLDA1, PLEKHS1, PMAIP1, PNRC1, PPP1R15A, PPTC7, RAB25, RC3H1, RCAN1, REL, RHOV, RNF19A, RNF39, SEMA4B, SERTAD1, SGK1, SH2D4A, SLC6A12, TMF1, TNF, TNFSF15, TOB1, TRAF1, TRIP10, YBEY, ZC3H12C, ZFP3, ZNF217
Column: 13567_2024_1269_MOESM7_ESM.xlsx-3_h_DEGs_not_listed_in_Brajnik-external_gene_name

Genes (172): ABHD4, ACSL5, ADAMTS3, ADAP2, ADAR, ADCY4, ADORA2A, AIDA, ALDH1A3, ALOX15B, ANKH, APOBEC1, AREG, ARL5B, ASIC3, ATP12A, ATP6V1C2, ATP6V1E1, ATP8B4, B2M, B3GNT3, BAG4, BATF2, BCAR1, BCL2L12, C3, CASK, CCL5, CDC42EP2, CDKN1A, CFLAR, CGAS, CHMP5, CHST15, CIBAR1, CKMT1A, CLEC7A, CMPK2, CMTR1, CPNE5, CRNN, CXCL8, CYP26A1, CYRIA, DAPP1, DDX24, DEFB1, DESI1, DMXL2, DNAJB1, ECE1, EFHD2, EML6, ERO1B, ESM1, F2RL1, FAM3B, FBXO32, FGD3, FOXS1, GABARAPL1, GALNT7, GBP2, GGA2, GOLGA7, GPRIN2, GPRIN3, GRAMD2B, GTF2B, HBEGF, HERC6, HES4, HEY1, HHIPL2, HS3ST1, IBSP, IFI27, IFIH1, IFIT1, IFIT2, IFITM3, IL15RA, IL19, IL1RN, IL36G, IL36RN, IRAK2, ISL1, LITAF, LRP12, LRRC8A, LRRN1, LTF, LY6E, MAK, MBNL2, MEGF6, MFSD11, MGAT5, MMP3, MMP7, MUC13, MX2, NAB1, NCAPH, NFE2L3, NIBAN3, NMI, NPPC, NRIP1, OAS2, PARM1, PARP10, PDPN, PFKFB4, PGGHG, PGLYRP2, PLEKHS1, PMAIP1, PPP2CA, PRODH, PROKR2, PSME2, RANBP10, RHOV, RIPK3, RNASEL, SCNN1D, SEMA4B, SGK1, SH2D4A, SH3RF2, SHFL, SHROOM4, SIDT2, SLC25A15, SLC25A30, SLC28A3, SLC37A1, SLC5A1, SLC5A8, SLC6A12, SMAP2, SP140L, STAP2, STEAP4, STMN4, TAPBP, TMEM176A, TMEM176B, TMPRSS6, TNF, TNFRSF9, TNFSF18, TRAF1, TRANK1, TREX1, TRIM2, TRIM25, TRIM34, TRIM8, TRIP10, TRPV6, UBASH3A, USP20, USP54, VIPR2, VNN1, ZBP1, ZBTB12, ZC3H12C, ZCCHC2
Column: 13567_2024_1269_MOESM7_ESM.xlsx-24h_DEGs_not_listed_in_Brajnik-external_gene_name

Paper: PMC10835992
